Paper: PMC12316504
Source: Rummagene, which extracts columns of genes from supplementary tables. Genes are given as human symbols even where the study used another organism, and not in the table's order.

Column: CDTP2025-2208110.nxml-Table_2-Gene
Genes (5): SRC, CASP3, STAT3, ABCG2, ABCB1
